Gene lists read by software from the paper's tables and supplementary files (Rummagene). Names were converted to human gene symbols, whatever the organism studied; row order is not kept.

Genes (804): A4GALT ABCA6 ABCC4 ABCC5 ABCG4 ABL1 ACAD10 ACKR5 ACOX2 ACSL5 ACTN1 ACTN4 ACVRL1 ADCY5 ADGRL4 ADGRV1 ADK ADPRHL1 AGGF1 AHI1 AK3 AK8 AKAP10 ALDH2 ALDH8A1 ALG12 ALKBH2 ANKMY1 ANKRD26 ANKRD28 ANKRD9 ANLN AP1M1 AP1M2 AP2B1 AP3D1 AP4S1 APLNR APOC1 APOE ARHGAP15 ARHGAP23 ARHGAP25 ARHGAP45 ARHGEF12 ARHGEF3 ARID5B ARIH1 ARK2N ARL11 ARPC2 ARVCF ASAP1 ATP5F1B ATP8B4 ATXN2 BABAM2 BACE1 BAK1 BANP BARHL1 BAZ2B BBX BCAS3 BCL2 BCL2L11 BCL7A BCL7C BEGAIN BET1L BICD2 BID BIK BLTP1 BLTP3A BRD3 BRD4 BRF1 BTBD2 BTBD7 BZW2 C2CD2 C2CD5 C8G C9orf43 CABLES1 CACNA1C CAMTA1 CAMTA2 CAP1 CAPG CAPZA2 CARMIL1 CASS4 CATSPERB CAVIN2 CBFA2T2 CBFA2T3 CBL CBX5 CCBE1 CCDC102A CCDC163 CCDC63 CCDC66 CCDC68 CD151 CD226 CD2AP CD33 CD36 CD52 CD9 CDC37L1 CDC42BPB CDK6 CEL CEP112 CERT1 CFAP251 CFAP77 CFDP1 CFL1 CHD9 CHRNE CIB3 CKM CLBA1 CLIC4 CLN3 CNTN2 COL4A1 COL4A2 COL7A1 COLEC11 COMMD7 COX19 CPD CPLX3 CPS1 CRHBP CSF1 CSRNP1 CTDSP1 CTPS1 CTSZ CUX2 CXXC5 CYB5A CYP26A1 CYP3A4 DACH1 DCAF16 DCAF5 DDO DDX17 DENND2B DENND2D DEPTOR DGKD DIP2B DIPK1A DLK1 DNAJA4 DNAJC5B DNASE1L3 DNM3 DOCK10 DOCK8 DOK2 DOK7 DOT1L DRC12 DSTYK DUSP14 DUSP6 DYNC2LI1 EBF1 EBF2 ECM1 EDEM3 EDN3 EDNRB EEFSEC EFHC1 EGF EGFR EGR2 EHD3 EHD4 EIF2AK2 EIF2B5 EIF3B EIF4A3 ELF1 ELMO1 ELOVL6 ELOVL7 EMID1 ENDOD1 ENO1 ENTPD1 EOMES EPB41L2 EPB41L5 EPOR ERC2 ERCC1 ERG ESYT2 ETS1 ETV1 ETV7 EXOC3L4 EXOC6 F2R F2RL1 FABP6 FADS2 FAM107A FAM107B FAM184B FAM222A FANCG FAR2 FBXL20 FCER1G FCF1 FCGRT FGD6 FHIP1A FLACC1 FLI1 FLNB FOXO1 FRMD8 FRYL FXYD5 FZD2 GALNT16 GALNT2 GALNT6 GAPDHS GATAD2A GCKR GCSAML GFI1B GLIS2 GLIS3 GMCL2 GMIP GNA12 GP1BA GP5 GP9 GPATCH8 GPBP1L1 GPC1 GPR20 GPR35 GRIFIN GRK4 GRK5 GRPEL1 GRTP1 GSE1 GSTA2 GSTM2 GTF3C4 GTF3C5 H3C6 HABP4 HAUS6 HBS1L HCAR1 HDAC7 HDAC9 HDGFL1 HEATR1 HEATR3 HECTD4 HEMGN HFE HGFAC HINFP HM13 HNF1A HNRNPF HPD HPDL HSH2D HTR3C HTR3D HTR3E HYAL4 IFITM2 IFITM5 IFT81 IGF1R IGF2BP2 IKZF1 IL17RD IL40 IL6R ING5 INHBE INSL4 INSL6 IP6K3 IQGAP2 IQUB IRAG1 IRF1 IRF2BP2 IRF5 IRS2 ITGA2B ITGAD ITGB6 ITIH1 ITPK1 ITPR3 JAK1 JAK2 JMJD1C JPH2 KALRN KANSL1 KCTD20 KDM7A KIAA0232 KIAA1614 KICS2 KIF1B KIF21A KIF26A KIF2A KIF9 KIFC1 KLF9 KLHDC8A KLHL29 KLHL6 KRABD3 LACTB LAMP1 LAPTM5 LASP1NB LCORL LDLRAP1 LEMD1 LHFPL2 LIMS1 LIN54 LIN9 LMNA LPA LRCH1 LRRC71 LRRK2 LRRN2 LTBR LYN MACO1 MAFB MAP1A MAP3K14 MAP3K6 MAP4K5 MAP6D1 MAPK10 MAPK12 MAPKAPK5 MARK4 MAST2 MAST4 MCAM MCF2L2 MECOM MEF2C MEF2D MEIS1 MET METTL13 METTL21A MEX3C MFN1 MFN2 MFSD2B MIIP MINDY1 MIOX MITF MLN MLXIP MN1 MNMIP1 MOGS MOV10 MOV10L1 MPL MROH1 MSANTD1 MSI2 MTCH2 MTHFR MTMR3 MTPN MVK MXD1 MXI1 MYB MYH9 MYLK2 MYO15A MYO18A MYO1G MYO1H MYO9B MYOC MYRF NAA25 NAB1 NANS NAV3 NCK1 NCKAP1L NDFIP1 NELFCD NF2 NFASC NFATC2IP NFIC NHERF4 NINJ2 NLGN2 NLRP3 NLRP6 NMT1 NOVA2 NPAT NPHP1 NRBF2 NREP NRIP1 NSD1 NSMCE2 NTRK1 NUDC NUP210L NUPR1 OPN5 OR10Q1 OR14A16 OR1C1 OR2AE1 OR2B11 OR2M3 OR2W3 ORAI1 P2RX1 P3H2 P4HA2 PACSIN2 PAK2 PAQR8 PARP1 PBX1 PCSK7 PDCD5 PDE1B PDE4A PDE5A PDE7B PDE8B PDGFC PDIA5 PDLIM1 PDLIM2 PDS5B PEAR1 PEX39 PEX7 PGBD2 PGGHG PHC2 PHLDA2 PHLDB3 PHLPP1 PICALM PIEZO1 PIM1 PIM3 PIP4K2C PIPOX PKD2L1 PKN3 PLA2R1 PLCB1 PLCB3 PLCG2 PLEC PLEKHA6 PLEKHG3 PLEKHH2 PLIN4 PLPP3 PLXNA1 PLXNB2 PNPLA3 POC1A POLR1G POR PPARD PPARG PPP6R2 PRDM16 PRDX1 PRELID3B PRKCE PRODH PROSER2 PRTFDC1 PSMB3 PSMB7 PSMD13 PSTPIP1 PSTPIP2 PTEN PTGES3 PTGR3 PTPN11 PTPN4 PTPN7 PTPRH PXT1 PYY QSER1 RAB11FIP3 RAB8A RAB8B RABEP2 RAD23A RAD51B RAI14 RALB RALGDS RASGRP4 RASIP1 RASSF1 RASSF3 RBBP5 RBM38 RBPMS RBPMS2 RCCD1 RCL1 RCOR1 RCOR3 REEP3 RFTN2 RHCE RHOF RICTOR RILPL2 RIN3 RINL RIOK3 RLN1 RLN2 RMI1 RMI2 RNF145 RNF150 RNF2 RNF212B RNF215 RNF26 RNPEPL1 RPA2 RPH3A RPL6 RPP14 RRBP1 RREB1 RRP12 RSF1 RSPH6A RSU1 RTN4 RTTN RUFY4 RUNX1 RYBP RYR1 SAV1 SBF1 SBNO1 SBNO2 SCGN SCNN1A SDR9C7 SEC14L5 SENP7 SEPTIN10 SEPTIN5 SEPTIN8 SERPINA1 SERPINB9 SERPING1 SERPINI1 SERTAD2 SETD1B SETX SGSM2 SH2B3 SH2D2A SH3BP4 SIDT1 SIGLEC1 SIK3 SIN3A SIRPA SIRT5 SKI SLC12A7 SLC12A9 SLC13A4 SLC15A2 SLC17A4 SLC24A3 SLC35D2 SLC35D4 SLC39A13 SLC41A1 SLC43A3 SLC7A5 SLFN14 SMG6 SMUG1 SNX9 SORBS1 SPACDR SPATA18 SPATA6L SPG11 SPIC SPINK2 SPINT2 SPN SPPL3 SPTB SSH1 ST3GAL3 ST3GAL4 ST7L STK16 STK38 STK4 STMN3 STON2 STRN STRN3 STX12 STXBP6 SUFU SUGP1 SUGP2 SURF6 SV2C SVEP1 SVIL SVOP SWAP70 SYK SYN2 SYNGAP1 TAOK1 TASOR TBC1D12 TBC1D14 TBC1D5 TBCA TBK1 TBL2 TBPL2 TCF4 TCHP TENT5C TERT TET2 TFEC TFR2 TFRC THADA THAP6 THEMIS2 THOP1 TIE1 TIMD4 TINF2 TLCD5 TLE4 TMC6 TMCC2 TMED5 TMEM116 TMEM120B TMEM131L TMEM161B TMEM217 TMEM50A TMEM88 TMOD1 TMPRSS5 TNFRSF13B TNFRSF1A TNFSF13B TNPO1 TP53 TPM1 TPM2 TPM4 TPX2 TRABD TRAF3 TRAF3IP3 TRAFD1 TRDMT1 TRIB2 TRIM5 TRIM54 TRIM58 TRMO TRMT61A TRPM3 TRPV4 TTC1 TTLL1 TTLL8 TTLL9 TUBB1 TUBGCP6 TYK2 UAP1L1 UBE2K UBE2N UBE2Q2 UBE2Z UBXN2A UNC13D UPK2 USP15 USP30 USP39 VAV1 VEGFA VPS52 VSTM4 VWF WDR12 WFDC3 WNT11 WRNIP1 WWOX XPO7 XRCC2 YARS2 YEATS2 ZBTB16 ZBTB24 ZBTB45 ZBTB9 ZC3H18 ZC3H7A ZC3H7B ZC3HAV1 ZCCHC24 ZFP36L1 ZFPM1 ZFPM2 ZKSCAN1 ZMAT3 ZMIZ2 ZMYND8 ZNF101 ZNF14 ZNF280D ZNF318 ZNF367 ZNF382 ZNF444 ZNF609 ZNF710 ZNF76 ZNF782 ZNF787 ZNF79 ZNF831 ZPR1 ZSCAN25 ZSWIM5 ZSWIM6 ZZEF1
Column: media-3.xlsx-GWAS_data-Unnamed_9

Paper: PMC10723388
